Gene lists read by software from the paper's tables and supplementary files (Rummagene). Names were converted to human gene symbols, whatever the organism studied; row order is not kept.

Genes (83): TNFSF14, HGF, CXCL11, CD40LG, IL10, TNFRSF21, VEGFA, CCL17, CXCL13, GZMA, GZMB, IL13, CD4, LAG3, TNFRSF12A, MMP7, IL12RB1, CCL3, PDCD1, ADA, LAMP3, IL4, CCL23, PTN, CCL19, HMOX1, TNFRSF4, PDCD1LG2, CD70, EGF, TNF, PGF, CXCL9, ANGPT1, CD28, CXCL10, CCL4, IL2, FASLG, CD8A, TEK, ARG1, NCR1, IL1B, IFNG, NOS3, CD83, CCL8, ICOSLG, CD244, MMP12, ADGRG1, CD274, CXCL1, CXCL12, GZMH, CSF1, CX3CL1, CXCL8, TNFSF10, CCL2, IL6, IL15, IL7, TNFRSF9, IL33, CCL13, KIR3DL1, CD40, ANGPT2, CCL7, CXCL5, IL5, IL18, DCN, CD5, CRTAM, CCL20, FGF2, CA9, CD27, TNFSF12, KLRD1
Column: jitc-14-8-s002.csv--Supplementary_Table_1_Serum_proteome_comparison_between_DC_and_No_DC_patients_at_Day_36

Paper: PMC13504940
